Paper: PMC3196494
Source: Rummagene, which extracts columns of genes from supplementary tables. Genes are given as human symbols even where the study used another organism, and not in the table's order.

Column: pone.0025589.pdf-0-Unnamed_0
Genes (13): ATF4, ATF6, DDIT3, DNAJC3, EIF2A, EIF2AK3, ERN1, ERO1A, HMOX1, HSPA5, NQO1, PDIA4, PPP1R15A
